Source: Rummagene, which extracts columns of genes from supplementary tables. Genes are given as human symbols even where the study used another organism, and not in the table's order.

Genes (7): IL13, IL4, PPIA, SLC2A1, SLC2A2, SLC5A1, TBP
Column: 13071_2021_Article_5029.nxml--Gene
Caption: between the infected animals and the control group throughout the study (Tables 7, 8, **9**)  Summary of statistical comparisons (Mann–Whitney U-tests) regarding mRNA, protein expression and functional data on 49 dpi49 dpi jejunumSGLT1pSGLT1GLUT1GLUT2PepT1ASCT1Na+/K+-AHif1αIL-4IL-13STAT649 dpi ileum

Genes (7): IL13, IL4, SLC1A4, SLC2A1, SLC2A2, SLC5A1, STAT6
Column: 13071_2021_Article_5029.nxml--Unnamed_0

Paper: PMC8515719
